Gene lists read by software from the paper's tables and supplementary files (Rummagene). Names were converted to human gene symbols, whatever the organism studied; row order is not kept.

Genes (8): ADCYAP1R1 ATP11A FAM120A GBE1 MCM6 MSRA SOAT1 ZDHHC4
Column: jcav16p4008.nxml-Table_4-Gene

Genes (37): ADCYAP1R1 AHRR ARHGAP26 ATP11A AXDND1 BCAS3 DEPDC4 DOCK2 DOCK4 FAM120A GAS2L3 GBE1 KIF14 LCT LIN28B MAP3K13 MBLAC2 MCM6 MEIS2 MGA MSRA NR1H4 PMS1 POPDC1 RPTOR SLC17A8 SLC9A3 SOAT1 ST8SIA2 STIM1 TBC1D5 THSD7B TMTC1 UBXN4 WAC ZDHHC4 ZRANB3
Column: jcav16p4008s1.pdf-13-Gene

Genes (6): ATP11A GBE1 MCM6 MSRA SOAT1 ZDHHC4
Column: jcav16p4008s1.pdf-15-Unnamed_0

Paper: PMC12491167
